Paper: PMC9575197
Source: Rummagene, which extracts columns of genes from supplementary tables. Genes are given as human symbols even where the study used another organism, and not in the table's order.

Column: 12920_2022_1372_MOESM2_ESM.xlsx-Literature_review_table-Gene
Caption: Supplementary Material 2
Genes (218): ACP6 AHR AP1B1 AP2A2 APEX1 APOBEC3A ARF1 ARRB1 ATG16L1 BCL10 BIRC5 BLNK BRCA2 CASP8 CAV1 CCN4 CCND1 CCNE1 CCR2 CCR5 CD274 CDH1 CDKAL1 CENPA CENPQ CHEK2 CLMP CLPTM1L CLTA CLTC COMT CWC27 CXCL12 CXCR2 CYP1A1 CYP1A2 CYP1B1 CYP2C19 CYP2D6 CYP2E1 CYP4B1 DDB2 DDX20 DNAL4 DNM1 DNM2 EGFR ERCC1 ERCC2 ERCC5 ERCC6 FANCI FAS FASLG FBXO5 FGFR4 FUZ GBF1 GPX1 GSTA1 GSTM1 GSTM3 GSTO1 GSTO2 GSTP1 GSTT1 GSTZ1 GTF2H1 HIF1A HLA-G HMGB1 HOXB5 ICAM1 IGFBP3 IL10 IL12B IL13 IL17A IL2 IL22 IL23R IL27 IL31 IL4 IL4R IL6 ING2 IRS2 KANK2 KDR LRP6 LRRC43 LSP1 LZIC MAML2 MAP2K4 MAP3K7 MCF2L MDM2 MGMT MIF MMP1 MMP11 MMP12 MMP2 MMP7 MMP8 MMP9 MTHFD2 MTHFR MTR MTRR MUTYH MYNN NADSYN1 NAMPT NAT1 NAT2 NBN NDC80 NFKB1 NGF NMNAT2 NMNAT3 NMRK1 NMRK2 NOS3 NQO1 NT5C3B NTRK1 OGG1 OSMR PAG1 PARP1 PARP2 PARP4 PDCD6 PINX1 PNKP POLB POLG PON1 POR POT1 PRF1 PRKDC PSCA PTGS2 PXYLP1 QPRT RAD51 RAG1 RAP1B RGS4 RGS6 RHEB RIBC1 RIPK2 RPA1 RPS6KA5 RPTOR RSPH3 RUNX3 SDCCAG8 SFRP1 SGF29 SH3GL2 SLAMF1 SLC14A1 SLC2A1 SLC39A11 SLCO1B1 SMAD3 SMUG1 SOD2 SRGAP3 STX4 SULT1A1 TACC3 TARS1 TEP1 TERF2 TERT TGFB1 TGFBR1 THBS1 TIMP1 TIMP3 TLR2 TLR3 TLR4 TLR7 TLR9 TMEM107 TNFRSF10A TNKS TP53 TP63 TSC2 TYMS UGT1A10 UGT1A6 UGT1A8 UGT2B4 UGT2B7 UQCC6 VAMP5 VDR VEGFA VEGFC XPC XRCC1 XRCC2 XRCC3 XRCC4 XRCC5 ZNF106 ZNF350

Column: 12920_2022_1372_MOESM1_ESM.xlsx-sheet_1-Genes
Caption: Supplementary Material 1
Genes (90): ACP6 ADH1B AHR AKR1C3 AS3MT ATG16L1 BIRC5 CASP5 CCR2 CCR5 CENPQ COMT CTLA4 CXCL12 CXCR2 CYP1A1 CYP1B1 CYP2C19 CYP2D6 CYP4B1 DDX20 EGFR ERCC2 ERCC6 FGFR4 GPX1 GSTM3 GSTO1 GSTO2 GSTP1 GSTZ1 HIF1A HLA-G ICAM1 IL13 IL27 IL4R MGMT MMP11 MMP8 MMP9 MTHFR MTR MTRR MYNN NAT1 NAT2 NBN NFKBIA NOS3 NQO1 OGG1 PARP1 PINLYP POLG POLR1G PON1 POR PSCA PXYLP1 RAD23B RAD51 RAG1 RGS6 RIBC1 SLAMF1 SLC14A1 SLC2A1 SLCO1B1 SOD2 TEP1 TERT TGFB1 TGFBR1 TLR3 TLR4 TLR9 TNFRSF10A TP53 UGT1A10 UGT1A6 UGT2B7 VDR VEGFA XPC XRCC1 XRCC2 XRCC3 XRCC4 ZNF350
